Paper: PMC13508628
Gene lists read by software from the paper's tables and supplementary files (Rummagene). Names were converted to human gene symbols, whatever the organism studied; row order is not kept.

Column: mmc5.xlsx-Table_S13-Table_S13_Genes_in_the_OA_synpvium_fat_regulatory_network
Genes (100): FBLN2, C2CD2, SAMD4A, MYOM1, PALLD, TACC2, RYR1, LRRK1, THAP9, TEAD1, ABLIM2, CACNA2D1, GRK3, BAHCC1, TRIM54, MED12L, WASHC4, INSR, MARCHF1, RBM24, SBK1, SRL, LDB3, SLC9A7, PLEKHG1, TSHZ2, EYA4, ADGRL2, NEB, PDLIM3, RBFOX1, FARP2, PTPN14, TMEM38A, ADCY2, SDCCAG8, PDE4D, CTNNA3, SYN3, CTSS, KHDRBS2, FSTL1, OBSCN, JAM3, GAB2, TNKS, KCND2, CCN5, PEBP4, CCDC171, MFAP5, TCTN1, TRDN, SNX29, EBF1, MYPN, FILIP1L, TBC1D9, PDE4DIP, DEPTOR, MN1, AFF3, RALGPS2, NENF, CNKSR2, SCPEP1, FRRS1, SVIL, GSPT1, PHF20L1, ARHGAP24, SLC7A2, GPC6, COBLL1, DMD, OSBPL10, CAP2, CMYA5, CDH13, KCNMA1, PON2, SORBS1, KIAA1217, ADPRM, HMCN1, MLIP, CPED1, JPH1, SORBS2, RABEP2, ZBTB16, RBFOX2, NEXN, JPH2, GNG7, MYBPC1, MYO18B, DYNC1I2, DEF8, TTN

Column: mmc5.xlsx-Table_S14-Table_S14_Genes_in_the_obesity_adipose_regulatory_network
Genes (98): PRKG1, HERC4, CALD1, ELMO1, MBNL1, WWP1, KDM4C, LAMA4, OXNAD1, CLIC4, ARHGAP15, TJP1, FYB1, COL4A1, TIMP3, CDC42BPA, PALMD, MLLT3, LAMB1, SLIT3, EBF1, ZFPM2, MGAT4A, MAML2, IKZF1, RUNX1T1, TTC28, SPTBN1, EVL, SEPTIN6, CD36, ACACB, PPARG, COBLL1, SH3D19, GHR, PARD3B, CEP85L, MSRB3, THEMIS, CLEC2D, PARD3, PDE7A, ENAH, UBAC2, PLPP1, ATM, SUCLG2, PTPRG, SASH1, RBPMS, VOPP1, INPP4B, CAMK4, UACA, FOXP1, DMD, TEAD1, RBMS3, PRKCA, COL4A2, TCF7L1, EGFR, ANKRD44, HIVEP2, PUM2, LHFPL6, TNFAIP8, ANK3, RUNX1, ARHGAP25, PACS1, SOX5, RAPGEF6, TCF7, PALM2AKAP2, TACC1, TMEM131L, ZCCHC7, BCL11B, DLC1, APBB2, DIP2B, RIPOR2, MCUB, NFIB, PHC3, GSN, PAG1, DOCK1, NR3C2, AAK1, LIMCH1, PTPRM, DOCK10, SERINC5, CASK, TMTC1
